Source: Rummagene, which extracts columns of genes from supplementary tables. Genes are given as human symbols even where the study used another organism, and not in the table's order.

Genes (35): ACP3 BDKRB1 CCL2 CD274 DUSP5 EGR1 EGR3 EREG ERRFI1 GAL GFPT2 GK HAS2 HBEGF HK2 HOMER1 ICAM1 IL13RA2 IL6 IL7R MFSD2A MMP10 MMP3 MTSS1 NEK10 PTGS2 RGS4 SEMA7A SERPINB2 SLC4A7 SPRY4 STC1 TFPI2 TM4SF1 TNFAIP3
Column: pone.0049232.pdf-1-Gene_Symbol

Paper: PMC3498339
